Gene lists read by software from the paper's tables and supplementary files (Rummagene). Names were converted to human gene symbols, whatever the organism studied; row order is not kept.

Genes (80): EDNRA, COL12A1, LOX, GNLY, CXCL11, CD79A, CD109, SMARCA1, OTUD6B, VPREB3, EIF3J, CTSG, DERL3, COL10A1, JAK2, HSPD1, ITGAV, MOB3A, NXPE4, FLVCR1, ETV7, LYSMD2, RAI14, NAV1, APOL6, GPSM3, RBP5, UPF3B, IL15, NOP58, DCAF13, FN1, NMI, CD19, PARP12, FOLR2, MICB, TFAM, PUS7L, CTHRC1, SCARA5, LAP3, CALCRL, BEST2, PRMT3, PUS7, CD1C, RASAL3, TGFBI, SPIN4, HEATR1, TAP2, TMEM97, WAS, LYL1, LILRB3, ADAMTS5, GZMB, PARP9, PSMB8, MFNG, COL8A1, PARP14, CSE1L, GGCT, POLR1B, BATF2, FBXO6, CCL19, CCT6A, IFIT5, INHBA, ZNF532, TPX2, PCDH17, FUCA1, TRIM24, ZNF423, DTX3L, COL11A1
Column: elife-86032-supp3.xlsx-Supplementary_file_3c-Gene

Genes (2026): B4GALNT1, ATP6V1F, TEAD3, UGT1A4, RAF1, CH25H, MTHFD1L, HAGH, FAT4, STT3A, PIGH, DOLPP1, B3GALT5, ALG12, FH, TLE1, B3GNT4, LEF1, AK7, HES4, MT-ND4, PPT2, NDUFS1, PDE6D, CYP2C9, UPP2, PIPOX, ATP5MC3, HPRT1, TPMT, LPIN3, POMGNT2, PDE1A, DTX3, UPRT, NAGS, PNPLA6, TMEM135, CDKN2B, POFUT1, ACAT2, CHAT, MOCS2, SUCLG1, COX6B1, MTMR3, UGT2B4, NEU1, INSR, ADCY5, HMBS, ITIH5, B4GALT4, NME4, FMO1, FUT9, P4HA2, SC5D, ATP6V1G1, INPP5B, AK1, ZNRF3, HAO1, B4GALT7, TYMP, ALK, RPS6, ETNPPL, CHST15, WNT1, GPX3, PLPP2, BHMT, ODC1, CUL1, GALNT5, PCYOX1, PPCDC, SMPD1, LPCAT3, HEYL, PLCB1, PGLYRP2, NAT8, MOB1B, PPT1, ATP6V0B, AKR1A1, LIPA, PSEN2, CA7, GALNT12, RDH8, APRT, ACOX2, RASGRF2, FGFR3, POLR2L, PLCE1, ENO1, MINPP1, GAA, WNT8A, NEU4, KAT2B, PLCD1, PIP5KL1, AGA, SORD, MOCOS, ITPKC, EP300, NOTCH3, CRIM1, ATP6AP1, RAPGEF2, PCYT1A, NFS1, UGP2, GALM, FZD9, NUDT16, PTPN14, BPNT1, CHSY1, SFRP4, PYGL, MCCC1, MTHFD1, ATP5MC2, MTHFD2L, B3GALNT1, TLE2, CHST4, PLOD2, SELENON, CRB3, ST14, FASN, CA12, CPS1, POLR2A, FUT3, A4GALT, AKR1B10, SLC37A4, GPCPD1, PDE4A, ELOVL1, DGKD, TCF7, AMDHD2, PSAT1, ENPP6, COQ7, HEPH, RIT1, NDUFB5, RDH16, AMY2A, PGM3, FPGT, ENPP3, PRIM2, RRM2B, TLE4, HIPK2, B3GAT2, SLC22A15, SOAT2, CYB5R3, PLA2G4A, DERA, MMAB, CYP1B1, CYP4A22, NDUFB2, ALG10B, ACOT1, ALG10, EZH1, ALG13, ECI1, SHC4, INPP5F, DGAT1, GCAT, ADCY4, AKR1C2, PNLIPRP2, CCND3, MECR, RRM2, ACADL, AOX1, CA14, ACACA, MT-CYB, RPS6KA3, MLST8, MXI1, PDE7B, SMS, RGS1, CBLC, COX6A2, GPT, PEBP1, IL4I1, ACACB, GSR, ATP5F1E, GAMT, CYP3A4, AHCYL2, SCP2, STK4, ATP6V1C1, NPR1, GSTM3, GGCT, MAPKAP1, GCNT1, LARGE1, PIGO, HIBADH, DPYS, POLR3H, FNTA, ACADSB, NDUFA5, SELENOI, AADAT, ENTPD2, GGH, MYC, MGAT1, L3MBTL3, GRHPR, GUCY1B1, AANAT, NSD2, GGPS1, RIMKLB, MVD, FZD1, POLR2J2, ACOT7, AMACR, CNDP2, SHC2, AGXT, POLR3G, PSENEN, ECI2, INMT, PGAP1, FZD7, GSK3B, SDHA, ACYP2, ACAA2, THTPA, ADA2, DKK2, SOST, PAFAH1B1, CNTN1, EXT2, PLA2G12A, NSD3, ADH5, SYNJ2, NOS1, AGPAT4, CKB, OGT, SRD5A2, LDHAL6A, THBS2, TMLHE, DEPDC5, CDA, TALDO1, LIMD1, PEA15, FCSK, NOTCH1, MTAP, HSD17B4, CA6, AP5B1, GBA3, DKK4, RSPO1, RHEB, AASS, RICTOR, FXN, LCAT, ASPA, HK3, ATP4A, NUDT5, DKK1, DPYD, COX7A2L, PLA2G4D, GLUD1, ACSS1, DPAGT1, MAN2A1, FUCA1, AASDHPPT, HPSE2, CMPK2, MBOAT7, KYNU, NDST1, TXNRD2, B4GALT2, HSD17B6, COQ3, UCK2, SLC16A6, IDH3B, MAML2, NT5C3B, NCOR2, SPTLC1, EARS2, DHRS3, CNTN6, PGK1, ELOVL4, PIK3R1, FHL1, ALPI, LARGE2, CEL, GYG1, RASA1, IDI2, AFMID, HAO2, PPP2R1A, AOC2, CSNK1D, PIK3CD, RASGRP1, DHCR7, HES2, CYB5R5, IDS, ATP5PF, MTMR8, PCBD2, CES1, NADK, PTPN11, GALT, HSD17B7, PDE4B, NANS, NTRK1, EXTL3, PIP4K2B, CYP27C1, QPRT, DCT, DCK, UQCRC2, PTGES3, GMDS, ACLY, CYP2R1, FAT1, ENPP4, LLGL2, GLUL, GSTA3, ALAD, PYCR1, PIP5K1C, CAMKMT, TXNRD3, LHPP, FGFR4, TKT, BDH1, SUV39H1, CEPT1, ATP6V1E2, ALG11, ADAM10, TEAD2, DBH, UGT1A9, GAD1, UGT2A1, CYP2C8, PRDM9, FUT8, SRBD1, HOGA1, DTX3L, B3GLCT, SULT1E1, KYAT3, WNT4, ATP5MF, PNPLA4, GK, MAT1A, RASGRP2, PIGS, IPMK, COX7C, BAAT, MET, HS3ST3A1, ENO2, HMGCR, B3GNT6, SETDB1, FAT2, LCT, NT5C2, ME3, HS3ST5, SEPSECS, FMO3, GBA1, CYP2J2, PHOSPHO2, ELOVL7, CA1, DVL1, FOLH1, SPTLC3, UCKL1, POLE3, TKTL2, CPT2, FAT3, GYS2, DTYMK, GALNT15, GSTM4, DEPTOR, HSD17B3, TEAD1, VKORC1, SHC3, PDE6H, ABHD17C, ACAD8, GMPR2, FAM78A, POLR1F, HLCS, CYP3A5, ALDH3B2, TPH1, INPP4A, RRM1, AGPAT3, ENTPD1, ALG14, EXTL2, FTCD, RPN1, ARAF, ANPEP, PI4K2A, ALDH3A2, RETSAT, NUDT2, UGT2B15, ACADS, FLAD1, UQCR10, CHST10, RASA3, MGAT2, TCF7L1, DMGDH, ATP6V1A, KMT2C, H6PD, PLA2G2F, DNER, MDH1, UAP1, ALG1, CYP2A13, SETMAR, ACSL5, GCLC, NQO1, MGLL, GANC, HACD4, L3HYPDH, PDE8B, ENTPD8, MTMR7, NMNAT1, ECHDC1, ACSL3, ACER1, ADH1B, RPN2, PELO, FNTB, PTDSS2, COX8A, ALPL, CYP1A2, HNMT, SGMS1, TH, TIGAR, PTGER4, C1GALT1, AK8, ACAT1, FRAT2, IVD, BBOX1, ACY1, ST6GALNAC4, GCNT3, ACSM2A, SH2D2A, VNN1, NME3, DLL3, CBR1, NME2, NDUFV2, AKR1C3, THEM5, LRTOMT, PADI2, SLC39A6, EIF4EBP1, CA3, ERBB2, HRAS, MIF, GSTA5, ME2, UGT2A2, PAFAH2, ERF, MGAT5B, MFNG, SGPP1, PIK3CA, ACP1, LLGL1, NOTCH4, FRAT1, CHAC2, PLD1, PLD4, KMT2A, PPP1CA, PTGES2, SPHK2, SNW1, OLAH, BCAT1, ST6GAL1, ADCY8, ENPP1, UGT2B10, PCYT2, FZD3, SFRP5, ABHD17B, ACSL6, GUCY2D, HDAC1, IMPDH2, IDH1, PIGV, MRI1, NAT2, CHSY3, SETD7, SLC2A2, WNT10A, PNPLA3, CYP2B6, UROC1, APIP, HSD17B1, DNMT3A, E2F3, DLK1, MT-ATP6, CRPPA, GALC, FZD6, SGSH, LPIN2, FHIT, CHD8, LZTR1, SFRP1, LTA4H, FUCA2, LPCAT4, HSD3B2, NDUFB10, MAN1B1, PFKFB4, AMPD1, LDHB, CD7, ELOVL6, SLC27A5, ACSBG2, CERK, ASAH1, AUH, GYG2, ZMPSTE24, TGFBR1, PIGM, GSS, DGKH, G6PD, PLA2G12B, NUDT9, NAGK, SMPD2, ST3GAL4, GALNT10, POLD2, EHHADH, MXD3, CDK2, AKT3, CYP4F3, PLCD4, GPX4, UCK1, AKR1C1, ALDH1B1, HS3ST3B1, CSGALNACT2, AHCYL1, PDE1B, CDIPT, ADCY7, FUT2, GBA2, IMPA2, GALE, PLA2G4E, NDUFC1, PLA2G1B, PIK3CB, EHMT2, RPIA, OTC, DGAT2, NDUFA3, HEXD, GNS, SUCLA2, DTX4, PANK2, P4HA1, GPHN, TKFC, GSTT1, OGDHL, MAN2B2, LIPT1, MDH2, CRB1, MTMR1, ALDOB, POLD1, NDUFAB1, PLA2G4C, GOT2, ALDH1L2, RXYLT1, CYP2U1, RPS6KB1, PORCN, DPM3, NNT, BLVRB, CYP4F2, CTBP2, MT-ND2, FPGS, HSD11B2, BCO1, MTOR, GCSH, GOT1, IDH2, DGKQ, SETD2, BTD, CD160, LIPT2, SETD1A, AKR7A2, TYRP1, INPP1, GPD2, MT-ND5, ASS1, PGM2, SDHD, POLR2H, ADAM8, RPEL1, HS3ST2, MFAP5, FKTN, ETV3, LDHAL6B, MTHFS, PLA2G4F, TST, CYP8B1, SDHC, MRAS, PAPSS1, KL, CA5B, KCNA3, CA2, PYCR2, COX7A1, SPEN, EBP, GADL1, PFKFB1, E2F1, CYP2D7, NCOR1, BCAT2, MOGAT1, GLB1, SDHB, CYP4A11, GPX5, DHFR, INPP4B, PGP, UST, MTMR6, NF2, COX7B2, NAT1, GGCX, GALNT2, COX5A, DLL4, MT-CO3, SPR, POMT2, CTBP1, COX11, B4GALT1, SMAD4, GPX7, PGAM2, PLCB4, FZD8, KMT2E, ST6GALNAC5, LCLAT1, GUK1, NUMBL, CERS5, GALNT4, AOC3, CYP26A1, ABAT, POLR2J, NDUFS8, ABL1, OAT, POLR2C, HMGCL, FUT5, DGKA, POLR3B, CHST1, COLGALT2, IPPK, CHST3, CYP2C18, NADSYN1, GDPD3, DNMT1, ATP5PD, PECR, SCLY, AKT2, POLR1A, POLR2J3, HEY2, STT3B, PLOD1, PLPP3, UGT1A3, HMOX2, GCNT2, LATS2, DHRS4L2, CHPF2, GMPS, PCBD1, IMPA1, SMOX, ME1, HMOX1, ENPP5, POFUT2, AMPD3, NDUFA1, AK5, POLR3F, MAP2K2, COMT, MGAT3, EXT1, LPL, PKM, B3GALT1, CKMT2, CHST14, COX4I2, GART, AWAT2, ACSM5, IL21R, SKP1, GXYLT1, TPK1, YAP1, SRD5A3, ADCY2, PLCG1, PLA2G5, KSR2, CDK6, DVL2, GXYLT2, MAN2C1, PIGY, L2HGDH, SHOC2, ENGASE, AGPAT1, CPT1A, ACOT12, NDUFS5, WNT6, NOS2, B4GALT6, HS3ST1, NDUFS3, NANP, HGD, ATIC, SPTLC2, GPAM, NME1, HES1, PDHA1, PHOSPHO1, UROD, UGT8, HMCN1, AGK, ETNK2, RAPGEF1, ADSL, NDUFV1, LAP3, DSE, POLD4, SPHK1, MTHFR, ARRDC1, AMT, AKR1B1, VNN2, DVL3, CYP2D6, GPLD1, DAB2IP, DOLK, PGK2, GALNT13, CELA1, CYP24A1, ARG1, PFAS, PDE2A, FLT3, LBR, MDM2, HMGCLL1, CYP39A1, ACVR2A, LYPLA1, NDST3, HMGCS2, ATM, PDE3B, PEMT, SOAT1, PTGS2, HSD17B10, SPRED3, NDST2, SMAD2, ADPRM, CBL, UQCRH, GALNTL5, COXFA4, MAPK1, COQ2, PDE11A, FECH, DEGS2, SQLE, FMO4, SPRED1, APH1A, APPL2, GPAT2, DGKK, CAD, GNPDA2, CYP19A1, ADH4, HS6ST2, GFUS, CRB2, PLCG2, COX6C, SYNJ1, UGT2B17, TPI1, POLD3, EZH2, UGDH, ST3GAL1, LRAT, DOT1L, SMPD3, JAG2, PNP, PPA1, ATP5MC1, RET, AK6, ELOVL5, GNPNAT1, HES5, PCK2, KYAT1, RB1, GALNT17, PDE6A, PAFAH1B3, OGDH, POLR2B, RASGRP4, ALG5, WNT5A, ACSF3, GCK, BHMT2, RASA2, PDK1, HS6ST3, CD38, ICMT, PIGB, LSS, CYSLTR2, CCND1, CS, AKT1S1, BLVRA, ACSL4, MPC1, GFPT2, GSTK1, FUT4, PLA2G4B, PDXP, PTGIS, DEGS1, GNPDA1, GUCY1A1, HADHB, HACD1, CYB5R4, CP, PDGFB, PNPO, SI, SETD1B, MAN2B1, CTNNB1, MT-ND1, LPCAT2, CERS2, NDUFB7, WNT2, NMNAT3, UROS, POMT1, ATP5MG, HAL, ADAM17, VKORC1L1, ALDH1A1, B4GALT5, CA4, GDPD1, PYGM, UGT1A5, AHCY, AGMAT, XYLT2, TYMS, ATP6V1B1, AMY1A, CRLS1, PRODH, MGST3, EPHX2, PMM1, ENTPD4, GPAT4, LFNG, PLPP1, GSTM1, ADCY3, ASAH2, POMK, DUT, ACSM1, B3GNT3, ACADVL, CA5A, NAMPT, PI4K2B, KMT2B, RFNG, ITPKB, ERBB4, PDE4D, GGT1, MTMR2, HAAO, CPT1C, PLB1, SAT1, PDGFRA, GUSB, PDE7A, GUCY2C, GSTA1, MMUT, SMPD4, GAD2, NAPRT, HSD17B2, AXIN2, MGAM, PDSS2, AK2, POLR1E, GLYCTK, ALOX12, PKLR, PCYT1B, GAPDHS, PTGES, NT5M, ATP5PB, STK3, DNMT3B, NSD1, DAO, IDUA, PFKM, ALPG, CERS6, ARG2, CMPK1, CYP46A1, DHRS9, POLR3K, XDH, HYAL2, ADSS1, NTPCR, ACOT4, PDE1C, CYP26C1, ATP5F1B, HK2, DCTPP1, SDSL, CYP4F8, HEXB, B4GALT3, A3GALT2, HYAL4, NUMB, GPX8, GALK1, NCSTN, KMT5B, PIK3R3, CHPF, ATP5F1C, ADH1C, PIK3C3, RGS3, GPT2, SARDH, GALNT18, CYP2E1, LPCAT1, HYKK, GPAA1, CYP2C19, PTS, PANK3, PIKFYVE, NDUFA9, CSNK1E, ASH1L, ALDH1A2, MGST1, ENOSF1, PLPP4, FZD10, SQOR, MPI, GLS2, CORO2A, AGPAT2, EEIG1, PIGN, LATS1, LDHD, UQCRQ, PNPLA7, GSTP1, PANK1, FUT1, PIGA, WWTR1, ST8SIA5, NME7, PIP5K1B, UGT1A6, ENPP2, IRS2, AACS, NDUFV3, CYP27B1, CHST7, ALG2, CYP7A1, HSD17B8, PDCD1, CHST13, ACOT8, UQCRHL, DCXR, KIT, RBX1, PC, ATP6V0D2, FAHD1, WNT10B, ALDH5A1, FMO5, NADK2, NUS1, CUL3, SUV39H2, NPR2, GALNS, ACO2, AMPD2, NDUFB9, HPGDS, COX8C, LPGAT1, PLCZ1, RPE, MBOAT2, PIK3C2A, BST1, DHODH, GPD1, ALG8, AKR7A3, KHK, PTDSS1, CDKN1A, SHMT1, FBP1, RBPJ, PPP1R16B, NT5C3A, INPPL1, PHGDH, ADH7, HADH, RPE65, ABHD17A, PRDM2, IL12RB1, CYP21A2, ADPGK, RAC1, FMO2, PDSS1, PDXK, NT5E, UQCRFS1, ATP5F1A, NME6, SCD, PTEN, NDUFS2, MAN2A2, PIGX, HCCS, CPOX, PLOD3, GATM, MAOB, PDE4C, CHST6, CDS2, ITPKA, ABI3, RASAL1, MT-ND4L, AKR1C4, PCCA, UMPS, APC, GLUD2, COX5B, CTH, DPM1, UQCRC1, PRDM7, PLA2G2E, CA9, AMY2B, PAH, PRPS1, ATP6V0D1, UPB1, EGFL7, SAV1, GMPPA, POLA2, NDUFA7, GPX6, CDKN1B, FAH, ABTB3, PIGW, ACSM3, SDS, ST6GALNAC1, NEDD9, CHKB, CDKN2C, NTRK3, PYGB, GLYAT, ADO, SAP30, GALNT8, ALDH6A1, CYP26B1, AXIN1, PRXL2B, PCK1, AGPS, MAN1C1, MVK, CYP11B1, DTX2, UGT1A7, ALDH9A1, GCLM, MT-ATP8, PLA2G7, SUOX, NFE2L2, B3GALT2, PIGC, PFKL, GFPT1, MGAT4A, TXNRD1, MCCC2, FGFR2, PDE10A, ERRFI1, CHIA, CARNMT1, ALDH3A1, DGKE, B3GALT4, NDUFA6, NEU2, G6PC2, POLE2, HK1, FKRP, MAT2B, MAPK3, ADCY6, JAG1, LDHC, RBKS, GMPPB, LALBA, ETNK1, PTGDS, PSEN1, PPOX, PSPH, NMRK1, NDUFB1, NDUFA8, TXNDC12, PLCH1, PLD3, PIK3AP1, RIMKLA, NDUFA13, G6PC3, AKR1D1, ATP6V0A2, IDH3G, PLCD3, PYCR3, ALDH7A1, HACD3, SHMT2, CAT, NPRL2, ACOX1, PIK3R2, HSD3B1, SRD5A1, ECHS1, UGT1A8, KMO, RFK, CCND2, GNPAT, CHDH, ALDH1A3, SRR, TCF7L2, TPH2, MXD4, CYP2F1, ATP6V1G2, PDE5A, LGR5, IRS1, LITAF, WBP1, DDO, GDA, AMY1C, KMT5A, POLR2E, KDSR, KMT5C, ACP5, BCKDHB, CYP11B2, MPO, ABCB9, ELOVL3, INPP5D, MAN1A1, PDE6C, COX15, HYAL3, PNPT1, MDM4, NUDT12, PDHB, POLE4, GSTO1, NT5C, CKMT1B, ASL, XYLT1, MTHFD2, DHFR2, POMGNT1, ENO3, GLRX, PLA2G3, PPA2, NSDHL, ASMT, ASPDH, NNMT, AKT1, DHDH, RASGRP3, TECR, SETD3, SNAI3, ALOX15, ITPK1, CERS4, HKDC1, DLST, PIGL, GLDC, INSRR, FADS2, ACO1, DHRS4, CBS, PIK3CG, FGFR1, PRIM1, MAT2A, RCC1L, SCRIB, COLGALT1, PLA2G2C, SRM, ZBTB38, HACD2, SPAM1, RDH5, MTFMT, WNT8B, NDUFB8, NMNAT2, NDUFB4, WNT7A, SGPP2, TM7SF2, MXD1, GNMT, TK2, ST3GAL5, PHYKPL, DKK3, LIPF, PDGFRB, GDF11, ATP6V1E1, ADH1A, GALNT14, ATP5PO, CA13, POLR3A, SEPHS2, CKM, COXFA4L2, CYP11A1, FZD5, HMGCS1, HPSE, MAOA, MAML3, IDO1, NPL, DGKB, POGLUT1, MFAP2, NEU3, PGLS, WIF1, PAFAH1B2, MAML1, MTR, OXCT2, KLK8, GADD45B, COX6B2, ADSS2, TUSC3, PIGQ, ST6GAL2, ATP6V0A1, TAOK2, UPP1, UQCR11, RCE1, PNLIPRP1, GUCY1A2, NDUFS6, MGA, ATP4B, ATP6V1D, MIOX, UAP1L1, TKTL1, SPRED2, MGAT4B, RUNDC3B, OCRL, ENPP7, LRP5, NDUFC2, HEXA, CHD4, COX10, EGFR, GK2, GUCY2F, POLR1H, NAGA, SULT2A1, LDHA, ALDOA, SETDB2, GSTM2, POLE, SOS1, GALNT7, DLAT, CMAS, UXS1, ACER2, NRARP, UGT2B7, ACSBG1, GLO1, ASNS, HSD11B1, ACSS2, CYB5R1, ATP6V1H, CBLB, MPST, PNMT, HADHA, MARS2, CD200R1, POLR3E, DCHS2, PLXNB1, PPCS, CYP17A1, BRAF, PGS1, MTM1, GALNT6, MT-ND6, CCNE1, TMEM140, ACER3, PMM2, NAGLU, TSC2, PGAM4, PLA2G2A, UGT2B11, CBR3, CYP3A7, PI4KB, NDUFB6, AAK1, GLCE, PIP4K2A, ENTPD5, ISYNA1, HDAC2, PANK4, SLC25A11, GBE1, DUSP6, HGSNAT, NT5C1B, CRYL1, GSTZ1, BCKDHA, GGT7, STK11, PGM1, LIAS, AMDHD1, SFRP2, SGPL1, AJUBA, DLD, FADS1, EPHX1, ALDH4A1, PIP4K2C, COX7A2, ALPP, PDE3A, IDI1, CYP27A1, CCRL2, ALAS2, ALLC, CYP2A6, HPD, UGT2A3, LPIN1, POLR1C, ATP6V0A4, THEM4, TSC1, WNT7B, GGT6, NDUFB11, NT5C1A, GPX1, BPNT2, GANAB, MOCS1, FZD2, CIRSR, PDE8A, B3GNT5, MTMR4, PIGT, HSD17B12, WNT3A, EXTL1, MT-CO1, PGD, MSMO1, ACYP1, UGCG, PRDM6, PIGK, ACHE, CHEK2, MTMR14, MGAT5, POLR2D, PIK3C2B, CHKA, SHC1, RNF43, ACP2, COX4I1, B3GAT1, GAL3ST1, CNDP1, WNT5B, NDUFA2, ALOX15B, GPX2, NDST4, ADCY10, POLR2I, SULT2B1, PIGG, GALNTL6, NPRL3, DDOST, PIGF, CA8, ALG6, SACM1L, KDM5A, ASPNAT, ARHGAP10, TAOK3, ATP6V1C2, NOS3, MANBA, CDO1, DCTD, DDC, CKMT1A, PFKFB2, MCAT, GSTO2, POLR3D, CIPC, CYP51A1, WNT16, GCDH, GLS, MBOAT1, PRODH2, SYNE2, RENBP, CYP2S1, KEAP1, NF1, CERS3, HSD3B7, ITPA, PLA2G10, PI4KA, INPP5A, PLCH2, ATP6V0C, SUCLG2, CHPT1, MLYCD, GSTM5, NRAS, PDHA2, LIPC, HEY1, ALDH3B1, PIN1, B3GALT6, ARHGAP35, ST8SIA1, PIK3C2G, WTIP, ARSA, NDUFS7, HS2ST1, CHAC1, COX6A1, WNT9B, PISD, PRPS2, AMD1, ENTPD6, PCCB, FDFT1, ATP6V0E2, GAPDH, BPGM, ATP5F1D, KSR1, LIPG, FBXW7, B3GALNT2, NDUFS4, PTGS1, SAT2, NMRK2, NDUFA10, UGT1A10, PLD2, CDKN2A, FUT6, PRPS1L1, GRB2, POLR3GL, ITCH, MT-CO2, OPLAH, HS6ST1, HDDC3, GYS1, WNT9A, FBP2, CHST12, DTX1, DHCR24, OXCT1, COX7B, P4HA3, ATP6V0E1, GCH1, ACAA1, AGXT2, IDH3A, ALDH18A1, PNLIP, ST6GALNAC3, ADCY1, MGAT4C, PAICS, POLR2F, NDUFA11, LGR4, PGM2L1, RDH12, DGLUCY, TBXAS1, CSGALNACT1, PIGU, XYLB, HES3, HIC1, RGN, GCNT4, GLCCI1, TNFSF10, ATP5ME, ALDOC, GPD1L, LPAR6, ALOX5, POLR3C, ACSM6, INPP5E, SOS2, ETHE1, PFKFB3, ACSS3, AK9, COQ5, ACSM4, ROS1, GALNT3, NDP, TP53, ST3GAL2, APLP1, TPO, PLA2G2D, BDH2, COX17, GNE, UGT1A1, ERBB3, TREH, ENOPH1, RASAL2, AK3, CDS1, MAN1A2, CREBBP, PDE6G, POLR1D, PLCB3, HYAL1, UQCRB, GSTA4, OXSM, PLPP5, PAPSS2, GLA, IDNK, ALDH2, CPT1B, NIT2, ACADM, DLL1, G6PC1, TGFBR2, CDK4, SDR16C5, RPTOR, ALG9, PMVK, FUT7, CANT1, ALG3, HDC, DCHS1, SLC33A1, ALOX12B, INPP5J, GALNT1, EOGT, CTPS1, CYB5R2, MOB1A, POLR2K, ARSB, DBT, ST3GAL3, C1GALT1C1, PGAM1, ST3GAL6, TK1, RASGRF1, CES2, STS, DAD1, ACVR1B, NOTCH2, MAP2K1, TEAD4, PDE9A, ENTPD3, GBGT1, B3GAT3, ADI1, IMPDH1, PLCB2, ABO, POLR1B, PSTK, CYC1, MCEE, MYCL, RDH10, ALDH1L1, TAT, MT-ND3, PFKP, MOGS, DHDDS, DGKG, CSAD, DPM2, URAD, ADK, QDPR, MGST2, PLA2G15, AGL, JAK2, ATP12A, POLA1, APH1B, KRAS, CTPS2, TYR, ADH6, GALNT11, AMY1B, NTRK2, ELOVL2, SGMS2, PLA2G6, PNPLA2, TCIRG1, SMAD3, FZD4, HIBCH, RASAL3, MOGAT3, CHST2, INPP5K, GMPR, CHST11, COQ6, GALNT9, PNLIPRP3, ST6GALNAC6, WNT11, ATP6V1B2, WWC1, IGF1R, PPAT, GSTT2B, ACSL1, TMEM86B, GPI, DGKZ, MGAM2, AMER1, PIGP, GGT5, GSTT2, LYPLA2, PIGZ, RDH11, EHMT1, CARNS1, B3GNT7, MYCN, POLR2G, NDUFA12, ALAS1, CYP7B1, ADA, NDUFB3, EPRS1, FDPS, FIG4, ATP6V1G3, MOGAT2, LTC4S, ADCY9, TDO2, HYI, TLE3, MNT, SCD5, AGPAT5, LRP6, CHIT1, ACMSD, CYP1A1, MGAT4D, IDO2, PIP5K1A, DGUOK, COASY, PDE6B, RBPJL, ACOX3, GSTA2, PLAAT3, PRUNE1, DGKI, UGT2B28, SEPHS1, TAOK1, ACOT2
Column: elife-86032-supp3.xlsx-Supplementary_file_3e-genes

Genes (115): KDM7A, SP1, KDM4E, HDAC3, KMT2B, TAF1, HDAC2, NFAT5, SUV39H1, KLF4, KAT5, HDAC6, KDM1A, SIRT1, REL, SIRT6, PRDM2, SMYD3, KDM4A, SIRT3, PRMT2, KDM4D, HDAC10, KMT5A, KMT2A, NCOA3, PRMT5, SMYD2, RUNX3, KDM2A, KAT6B, NFKB1, FOSB, TP53, KDM4C, STAT1, KDM6A, KDM6B, PRMT8, NFKB2, KMT2D, KDM1B, HDAC5, RELA, HDAC1, STAT3, SIRT7, HDAC9, JUNB, HDAC4, NFATC2, FOXM1, NCOA1, STAT6, KDM3B, EZH2, NFATC3, FOSL2, SUV39H2, KDM5B, CREBBP, KAT7, JUN, STAT4, FOS, NSD2, SIRT5, KDM8, RELB, KMT2E, CPB2, EP300, SETDB2, RNF2, SETD2, KDM4B, KDM5A, KMT2C, SIRT2, USP16, STAT5A, UBE2J1, PRMT7, KAT6A, JUND, CREB1, KDM5C, NSD3, NFATC1, KDM3A, STAT5B, KAT8, NSD1, NFATC4, STAT2, CLOCK, SETD7, FOXO3, KDM2B, HDAC11, KAT2B, CARM1, PRMT3, SIRT4, HDAC8, DOT1L, KAT2A, FOSL1, PRDM14, JMJD6, EHMT2, PRMT1, KDM5D, HDAC7, PRMT6
Column: elife-86032-supp3.xlsx-Supplementary_file_3f-Regulon

Genes (419): NEXN, FIBIN, GLT8D2, ISLR, AQP8, UQCC1, GPSM2, NIPSNAP1, EGLN3, GEM, KCNK5, STEEP1, THY1, INHBA, UGT2A3, ACADSB, TIAL1, CCL8, CD74, FCER1G, PTGIS, COL1A2, FGFR1, MS4A12, TMEM47, CYBRD1, NUTF2, DHRS9, MC1R, ABAT, WWTR1, SFRP4, OLFML2B, SRSF6, IGFBP5, SI, SLC5A6, POSTN, AHNAK2, PCDH7, SDC2, AXIN2, CHP2, IL6, CYP1B1, RBP2, ZNRF3, CEACAM7, PLN, GBP5, PCK1, NNMT, AKAP12, KYNU, TOX, DDC, EPHA4, CXCL11, SFRP2, L1TD1, PCOLCE, SAMSN1, PPP1R14D, HUNK, BCL11A, CDHR5, RPL22L1, PLK2, MYRIP, PADI2, HNRNPA1L2, PSMB9, ANK2, TNFSF13B, CTSK, PSIP1, CCN4, CCL28, ZG16, EPDR1, FANCF, MAB21L2, VAV3, NDC80, TMEM37, MFAP5, SLC7A11, ADTRP, SYNM, VCAN, ZIC2, EIF5A, EFEMP1, MUC2, FARP1, PLA2G12B, COL5A1, NXPE1, ARFGEF2, GPSM3, COL12A1, LCK, SERPINA1, SYNPO2, RETNLB, ECHS1, CXCL10, ADGRG6, TSPAN6, PLAC8, NR3C2, DACH1, SMAD9, AKR1B10, CCL5, TRPM6, LAMB2, TRO, ACE2, URM1, ELAPOR1, CA4, GUCY1A1, HNF4A, NCF2, JCHAIN, HPGD, ASCL2, ISM1, FLRT2, FITM2, COLEC12, TMT1A, IFT52, FBLN1, PIWIL2, SPARCL1, TNS1, BST2, NIPA1, MUC12, EPYC, EPOR, MXRA8, FBN1, KRT23, AEBP1, CLIP4, SPARC, SBSPON, PKIB, CA1, GZMA, DPYSL3, MAP3K3, PDGFRL, DES, COL3A1, ECM2, IFIT3, CEP250, UGT2B17, CALHM6, MREG, SNRNP70, CLCA1, SLAIN1, BGN, NTM, IHH, NR1I2, HSPA4L, MT1M, VAPB, AQP3, MAPRE2, CTTNBP2, MLPH, SPOCK1, PROX1, GAS1, HTR2B, DEPDC1, TCN1, SEMA6D, PDGFC, SERPINF1, SLC60A1, CCDC80, COL6A3, CASP2, RAB31, LY6G6D, SPC25, NAP1L3, VWF, VGLL3, COBLL1, EREG, ZEB1, COMP, GPR15LG, FES, TIMP2, SAMD9L, BASP1, REEP1, NUDT6, PLCB4, ITGBL1, FRMD6, GPSM1, ORC6, CLDN8, HTRA1, SCARA5, LOXL1, CXCL12, BIRC3, IGF1, CACNA1D, CAB39L, ANP32E, COL11A1, HLA-DRA, MYL9, CXCL9, PLPP4, MSRB3, ITGB2, RNF43, TAGLN, FAP, PCSK1, SLC4A4, STON1, PYY, AOC3, CD53, MAP1B, COL15A1, HNRNPL, MOCS3, SNAI2, FABP4, ACTG2, SGK2, C1QC, DDR2, SLIT3, MUC5B, TIMP3, COX7A1, CPS1, CNN1, SOWAHA, RGS4, DPEP1, FN1, LRRC2, DIAPH3, PRC1, TFF1, IL1B, SPIN3, EIF4A2, GNLY, TRIM7, DCN, SSPN, CDH11, CA2, B3GNT7, APCDD1, CXCL5, GBP1, FERMT2, LHFPL6, ATP10B, TFAP2A, GPC6, IDO1, COL6A1, RAP2A, HLA-DPB1, C1QA, EDN3, GGH, COL6A2, PPP1R14C, ASPM, TNC, CD177, ASPN, HOXC6, C1QB, NXPE4, CFAP263, HOPX, ISG15, C7, SPINK5, CXCL13, MITF, CEACAM6, HLA-DMA, THBS2, CCL4, PAH, BCL2A1, DCHS1, LCP2, RPS6KA3, TGFB1I1, KCNE4, AMFR, ZFPM2, FHL1, CTHRC1, COL1A1, QPRT, PGF, NCKAP5L, SULF1, SYNE3, HLA-DMB, ANTXR1, ERP27, C1orf198, CDKN2B, CRYAB, PIGU, LMOD1, ZNF367, AREG, HSPA2, PI15, ME1, ACSL6, SLAMF7, PRR15, PCCA, PTPRO, TGFB3, COL10A1, DLGAP5, CFTR, NPC2, GCG, PBLD, DPT, FLT4, YAE1, CHN2, AIM2, SLITRK6, MXRA5, PHLDB2, LRRC19, TWIST1, STYK1, HSD17B2, ADAMTS2, PRRX1, FREM2, GBP4, PLAAT4, GNG4, GULP1, KIF3B, C3, HSD17B6, PTPRC, ADAM12, RAB27B, MYLK, STAT1, FNDC1, PRDX5, MMP2, IFI44, SRPX2, HSD11B1, A1CF, GREM1, NOX4, COL5A2, BOC, GPX7, TMEM45A, CALD1, SLAMF8, ZEB2, PRICKLE1, CLCA4, PRPF39, APOBEC3G, MYH11, CEL, LOX, MRPS31, HLA-DPA1, TP53RK, REG3A, CFH, CPM, FSTL1, DEFA5, ADH1C, MGP, ANKRD35, TPM2, PLAGL2, RUBCNL, JAK3, AMACR, GRM8, CDHR1, VCAM1
Column: elife-86032-supp3.xlsx-Supplementary_file_3g-gene

Genes (20): SPARC, MEIS1, COL12A1, COL1A2, MSRB3, TAGLN, COL1A1, THBS2, FN1, ASPN, COL5A2, COL10A1, COL3A1, COL8A1, CALD1, ADAMTS12, SPOCK1, COL5A1, FIBIN, NAV3
Column: elife-86032-supp2.xlsx-Supplementary_file_2f-gene
Caption: and C4 subtypes, which are closely associated with the occurrence of CRC (Figure 3A, **Supplementary file 2a**)  The multi-omics analysis of the comprehensive characterization of colorectal cancer (CCCRC) subtypes.(a) The different frequency of somatic mutations between the four CCCRC subtypes in TCGA-CRC dataset. The different frequency of somatic copy number alterations between the four CCCRC subtypes in TCGA-CRC dataset. (b) The fraction of altered samples per oncogenic pathway in each CCCRC subtype. (c) Lists of differentially expressed genes between each of the four subtypes and the remaining subtypes and between each subtype. (d) The correlation between all genes and the exclusion and dysfunction scores obtained from the Tumor Immune Dysfunction and Exclusion (TIDE) website. (e) Univariate cox analysis and Kaplan–Meier method showing the ability of 20 CCCRC genes to predict disease-free survival in the CRC-AFFY cohort. (f) A total of 7766T cells from 12 CRC patients in GSE108989 dataset. (g) The marker genes of the T cell clusters

Paper: PMC10238095 (part 3 of 3)
